Gene lists read by software from the paper's tables and supplementary files (Rummagene). Names were converted to human gene symbols, whatever the organism studied; row order is not kept.

Genes (10): TYR LRMDA SLC24A5 SLC45A2 TYRP1 TPCN2 KITLG OCA2 SLC24A4 POMC
Column: pone.0238529.s009.xlsx-Sheet1-Gene_refGene
Caption: separate Excel file containing ANNOVAR annotated variants of these 10 genes is also provided (**S4 File**)  ANNOVAR annotated variants (53) of albinism and pigmentation genes with ≤1% frequency in ExAC database [39] seen in 383 melanoma cases from the BNMS subject to Whole Exome Sequencing.The genes reported in this study include TYR, OCA2, TYRP1, SLC45A2, SLC24A5, LRMDA, KITLG, POMC, SLC24A4, TPCN2. Common alleles indicated in S1 Table to S3 Table are also included.(XLSX)  Click here for additional data file

Paper: PMC7510969
